Source: Rummagene, which extracts columns of genes from supplementary tables. Genes are given as human symbols even where the study used another organism, and not in the table's order.

Genes (642): ATP1A1 SPINK4 GOLM1 MLLT3 CYP2B6 MT1H RASD2 SCGB2A1 TFF1 APEX1 HOXB9 TRIM31 TUBAL3 RPL36A KCNQ4 SPINT2 NDUFS5 IL17RB RPS21 BCAS1 OTOP3 TPH1 PRDX3 TMPRSS2 RNF43 CISD3 DACT2 RPS10 COX5B RPS24 TMEM198 DHRS9 OLFM4 UQCRQ NRXN2 GDPD3 GPR37L1 ANPEP TRIM40 MYC SP5 S100A10 CREB3L4 CLDN7 COX6C HRCT1 RPL37A COX7C S100A14 ALDH1B1 NR0B2 COX5A CYP2W1 SLC6A19 TEX11 PFKFB4 CDA ATP5MF EPCAM AQP7 UGT2B17 KRT14 WSCD1 MUC1 CDX2 PIGR KCNN4 KRT18 CIMIP2C CDC42EP5 XDH TREH PRSS3 ATP5ME POU2AF2 ITLN1 NWD2 TXN TUBB2A RPLP0 LGR5 DAO SERPINB5 REPIN1 KLB APOBEC3B PPP1R1B ST14 MT-ND5 GPR15LG TMEM171 TMEM61 HPGDS GALE ERLN LRRC26 HMGA1 KLK12 LEFTY1 BEX3 GPR160 JPH1 ATP5F1B CAPN9 CLCN2 MT1E LSR DSCAML1 HPGD CDK6 HINT1 ETS2 LRATD1 USP2 UGT2A3 TMSB10 AKR1B10 PRR15L SPINT1 ARSL SELENBP1 LGR6 GPX2 SULT1A2 MEP1A GDPD2 SLC51A TMPRSS13 EPHB3 KREMEN2 TMEM141 SNORC SFN ENTPD8 SNX32 STK33 CDX1 NOS2 EFNA2 RNF186 LPCAT3 NXPE4 MYPN COX6A1 CTSE ALDOB TST ABCG2 STAP2 CLDN3 NLN ABTB2 NDUFA1 C8G KRT12 PAICS RPL14 MRPL12 RTN1 DMRTA1 RPL36 SMAGP EBPL HCK DBI MLEC CACNA2D2 TAS1R3 REG1A SLC25A6 C1QTNF12 GJB1 CDHR5 SHB CLDN23 ZNF814 KCNMA1 ATP5MC1 ATP5F1D SLC6A8 TGM3 RASEF MS4A12 TNNI1 LHX4 SH2D7 IMPDH2 KRT8 ANG MGAM MEP1B NRTN CKMT1A QSOX1 ELF3 RAB6B MUC13 RPS7 GCG ART3 RETSAT NOB1 RPSA MGST3 ALPI CAPN8 HS3ST6 LGALS9B MARCKSL1 MPST GUCA2B FXYD3 ATP5MK PDE4C PRR15 H2AJ CRIPTO KRT7 HKDC1 HOXB8 SUCLG1 SLC15A1 SLC14A2 SPIB CEACAM7 REG4 CIDEC KLK1 B4GALNT4 KRT13 MRPS35 SMOC2 RHOF MPC2 CPXM2 PRSS22 COX4I1 KNG1 PRUNE2 SPDEF SHISA9 CFDP1 PKIB LCN2 ST6GALNAC1 AOC1 GCNT3 CHGB GPR55 CDHR1 H1-2 OXGR1 ERN2 FAM3D CLDN4 MESP1 RECQL5 HTR3E KLF5 ASPRV1 SLC1A7 SECTM1 B3GNT7 CYP4X1 PDZK1IP1 HSD17B2 FOXA3 GDA SYTL5 TBX10 COQ8A SAA2 SLC39A2 NCMAP REN TMEM210 MVP SDCBP2 S100P MCRIP2 CCDC60 KLK4 NRG2 HAS3 TSPAN13 ATP2C2 AZGP1 IL3RA URAD SLC67A1 AKR7A3 TSPAN8 SLC5A11 OGDHL RPS26 HMX2 MT1X KRTAP13-2 CACNA1A SLC25A5 KPNA7 TP53INP2 MISP AQP8 GALNT8 UQCRH CLTB TAMALIN HES6 FER1L6 SLC12A2 PXMP2 COX8A SGK2 CLCA1 FLNB RAB27A HSD11B2 PCK1 RPS12 COX7B PHGR1 SULT1E1 STUM ITM2C SLIRP NKX2-2 SLC51B ADGRF4 RARRES2 MLPH SCGN CDH17 SERPINA1 CLDN8 ZG16B GPRIN2 CLCA4 TIMM13 EIF3D LRRC19 C4BPA MB CHAD DMAC1 SLC28A3 AKR1C3 TRPM6 CELA3B COX6B1 SPATS2L WNK4 BMP3 BEX2 KCNE2 SLC29A4 MT-ND3 CFAP144 LGALS3 MT1M C19orf33 UQCRC1 FAM162A MDK EFNA1 PHB1 CHGA MSLN LAD1 CDKN2B MT-ND6 CPA2 RPS29 RAB26 MEIS1 RPS9 FAM177B PRR22 KLK11 CYSTM1 PLA2G10 LDHB CA4 REP15 ANO7 FAM151A SLC39A5 UQCR10 FBL C11orf86 RAB25 SLC7A2 RPL5 PRAC1 CEACAM5 VWA5B2 SERINC2 PYCARD RPS2 SCG5 TFF3 CCL15 ASCL2 AGR2 GNA11 CYC1 DDT PLAC8 CHRNA7 VSIG2 APOBEC1 GUCA2A PRDX5 ARHGEF38 TRPM5 ATP5IF1 PRKAA2 RFLNA ERBB3 RETNLB SLC26A3 RPL3 H1-0 TTR STXBP6 RPS6 FABP1 CCDC196 C1QBP GALNT5 PLCXD2 RPSA2 RNF39 GMDS RPL10A MUC4 IGSF21 BMX CKB KRT20 CFAP65 OTOP2 PAK3 ADCY5 EPHB2 SUCLG2 ZG16 RPS4X CCNYL1 TMEM37 MYO15B PLA2G12B MRPS25 TMIGD1 ATP2A3 RPS8 CA9 CDCA7 MXD1 POU2F3 RPL18A NOX1 PROC ETHE1 SMIM14 MGST1 SYT7 TPM1 KLK15 HMGCS2 RHOV TMEM45B GNG13 TMEM54 CREB3L1 CELA3A RPL31 MECOM GPRC5A EDN2 IGFBP2 PYY LRRC36 C9orf152 PTGDR QTRT1 TSPAN1 AMN KLK3 ANKRD40CL MUC5B RASD1 KLHDC7A CEACAM3 CHP2 HNRNPA1 PTPRR MYOM1 BEST4 LAMB3 SSTR2 LINGO1 TERT S100A6 NEUROD1 HSD3B2 MT1G MUC2 TFF2 CCSER1 UQCRFS1 TPSG1 FEV AQP12A GSN IL1R2 AGPAT2 EMP1 GMPR ARX COL17A1 CAMP OSBP2 GPR153 MAOA ADIRF GPA33 SOX9 EXOSC5 LRRIQ4 TRABD2A SOX4 SULT1A1 AQP1 CD9 NANS ADAM32 CEACAM6 EFNA5 RPS3A TM4SF5 STARD10 FCGBP ANXA13 CAPN6 CA1 WFDC2 NUPR1 RGMB AKAP19 LYPD8 FABP5 TCEA3 SMIM22 COXFA4L3 LGALS4 PTGS1 SH2D6 XKR9 NDRG1 ATP5MC3 DNAJC12 GPT CFTR PCDH20 FFAR4 S100A16 HHLA2 TM4SF20 DNPH1 FERMT1 MALL FAXDC2 G0S2 SLCO5A1 ADGRF1 CDK4 PTPRO CRYBA2 CHCHD10 TSPO PPP1R14D SRI CELF5 LGALS2 TKT SLC17A4 HEPACAM2 HSPD1 CEACAM1 DMBT1 PSTPIP2 ADH5 COX7A2 FMN2 BEST2 GFI1B CA2 SLPI HSPB3 EHF TUFM SLC26A2 HTR3C SSUH2 ELAPOR1 TGIF1 CYP2C9 DDC SPINK1 RNASE1 KRT19 NPDC1 PRAP1 ESPL1 KANK4 CA7 PDZK1 CES2 CMTM4 RAB3B ANKRD36C RAP1GAP DHRS11 H3-3A LARGE2 MYB SLC30A10 KRTCAP3 IFI27 AGMO NPW ATP13A4 CST3 ARHGEF28 PLA2G2A MYH14 SYTL2 AVIL CDHR2 CKMT1B SLC44A4
Column: 40168_2023_1520_MOESM2_ESM.xlsx-epithelial-gene
Caption: at markers to differentiate epithelial from immune and stromal cells (described by [60]) (Table S**2**)  Additional file 2: Table S2. Cell markers for epithelial, immune and stromal cells diferentiation

Genes (1507): IL4R CDH17 ATP5IF1 CHCHD10 PRAC1 SST LIPG NUSAP1 ALCAM RPL7 RNF186 LDHB MT1H PHB1 ST6GALNAC1 RBM38 CDO1 ISL1 LYPD8 CCL26 CENPI FOXA2 KLK11 TMIGD1 WNT9B RAP1GAP2 RPS27A S100A10 EIF3F SLC12A2 LGALS2 SSTR2 FMN2 RNASE1 RNF39 TM4SF5 RPL12 C21orf58 PRKAA2 LFNG KCNN4 CA8 MLEC DMAC1 DEFA5 HSP90B1 GNG13 TMEM54 APOB CKS1B BUB1B COXFA4L3 GOLM1 MUC5AC ALDOA APOA4 GATA4 MLXIP SELENOM NRXN2 TMEM45B EEF1B2 TEDC2 CAMK2B GULP1 C6orf141 KLK12 METTL9 DMRTA1 ARL14 S100A6 RPL30 RPL10 HS3ST6 LGR5 FOXH1 RPS14 GFI1B PRR13 REN HCK ARPC2 PRPH PRXL2A RPLP0 GCHFR INAVA KCNG1 TMEM59 RECQL5 IRAG2 OGDHL CD164 UQCRFS1 SRP19 HNRNPA0 TRIM9 SCIN SCGN IL13RA1 EBPL PRSS23 RIPK2 GPT ANXA4 CLCA4 KIF2C NRG2 ZFHX3 COX5A TSPO GPR15LG AQP1 MUC5B NDUFA10 PPP1R1B TMEM171 NHERF1 ATP8B1 OXGR1 DHRS11 GNG4 DEFA1 TMEM176A CGREF1 ATP5MC2 STUM ZG16B CTSD NOD2 KLK4 CSTB ATP5F1A RARRES2 NREP MNX1 PRKAR1A COX7B WNT3 CDK1 PBX1 ABCG2 FABP2 TPPP3 QPCT PLA2G10 SYP BTG2 SELENOK SERPINB5 SP5 NDUFA1 CMBL CEACAM5 CCT2 NEUROD1 PIMREG DNAJB9 BEST2 SPINK1 RANBP1 CENPE PDIA4 SPDEF PAICS AUNIP TRAP1 PTMS EGR1 CBR1 SERPINA6 RFLNA TMEM37 KREMEN2 AFP DOCK4 BEX3 CAPN6 SARAF NLN CEP55 TSLP SHMT1 B3GNT8 SULT1E1 HAS3 MT-ND4 ARHGEF28 PRSS3 NPW MUC17 PRDX6 REPIN1 SERINC2 SCGB2A1 MT-ND3 STXBP6 SPTLC2 ASIC5 GCLC SLC15A1 G0S2 NCMAP CCNA2 AGR3 SLC52A1 CEACAM7 RPL37A PARK7 LUZP2 PCBD1 PYY CRIPTO PPARD GDA MYL12A RAP1GAP PDE4C ANLN SULT1A2 CIB1 GALNT8 KCNK1 SFN RAB15 PRSS22 SULT1A1 C11orf86 FBL TSPAN13 SELENOW BIK CHDH CCK QDPR HMMR KCNE2 KRTCAP3 MIA RAB25 CLDN15 DMXL2 H2AC14 CLTB HES4 OTOP3 NWD2 VWA5B2 TMEM141 PBK MIF NDRG1 TCHP CDCA7 COX8A ABCG8 L1CAM CD300LF AKR1C3 BEST4 GDPD2 PCLAF STK33 MT2A SLC39A5 SYTL2 CMTM4 SDCBP2 CCDC60 EEF1D H1-2 SSU72 PTMA LAD1 SEC11C ATG16L1 GFUS UBE2T CACNA2D2 NXPE4 ITPKA PRSS1 GDF15 CKMT1A RPL28 HMX2 CA7 SLC28A3 SECTM1 FAM3D INSL5 MT-ND2 KIF18B INSM1 TM6SF2 MAB21L3 NR1H4 RPL6 CDKN3 C9orf152 RARRES1 RPL26 PLS1 USP54 ENTPD8 CA9 MELK GPR153 RPL19 REG3G KAZALD1 SERBP1 HPCAL1 SLC60A1 DBI LAMB3 SMOC2 H1-5 HEPACAM2 EHF FOXP1 EIF3E COL18A1 HNRNPC HNF4A ADIPOQ NEUROG3 SLCO4A1 RGS13 HRCT1 TTC39A SHISA9 ABCG5 RGMB RHOV CEACAM6 CHRNA7 PTGDR RNASEH2A REG4 ADM RPSA2 KRT13 CCDC196 RPS2 MORF4L2 CDHR5 GSN CENPF TYMS ETV1 TPRN HSP90AA1 RPL41 PRC1 SLC6A8 IDH2 SOD1 SLC51A IL1R2 PXMP2 SPIB UQCRQ AFAP1L2 PNLIPRP2 TBX10 ATP1A1 RPS3 RETNLB CDC45 RPL35 RPS21 ACTB HSPA5 VGF IRF7 MRPS25 TUBB LENG8 FOSB KDELR2 MDK NOS2 MCM5 TUFM PCDH20 PLIN2 GSTM3 GNE CACNA1D FGF1 CENPM PLA2G2A SLC11A2 SHB CYSTM1 MYOM1 SUCLG2 TMBIM6 AVIL SLC18A1 NR1I3 LYSMD2 NUCB2 DMBT1 RPL35A TMEM63A SPNS2 RPLP1 EPS8L3 DEPP1 PRMT1 HJURP KIF4A SMPD1 KLF4 SPON2 TDG AQP3 ERH TRPM6 HTR3E IRF2BP2 PKMYT1 RACK1 CEACAM1 UQCRC2 ABTB2 UGT2B7 AKR1B10 ANO1 IL32 DEFA6 TSPAN3 KIF20A ABCA5 DAB1 H3-3A CELA3A RPL3 QTRT1 SLC2A5 MT1M TEP1 TDP2 JUN CYP4F2 UCN3 ALOX5AP CDCA2 FABP1 RPL27A AKR7A3 EEF1A1 APOBEC1 TMEM150B SYTL5 EXOSC5 DPYSL3 EIF1AX RPS20 ALDOB CXXC4 CENPW CCDC24 TMPRSS13 NPM1 GJB1 EPCAM MC4R HERPUD1 ATP1B3 CUTA CDON KRT8 DNAJB6 CCL23 UBALD1 B3GNT6 SLC7A2 COL17A1 SMIM22 TAS1R3 SLC40A1 TTR HLA-A CA2 MANF MSLN HLA-E PTTG2 FOXD2 CDK4 KIF15 SI RPS13 TPX2 HIGD1A TNNI1 RIMBP2 EDF1 NR0B2 EIF1B NME1 MGAT4B COX5B PYCARD CDX1 KRTAP13-2 ABCB1 MUC12 GFOD2 VDR GPRIN2 SEC11A MT1E RPS18 TLR9 FKBP11 DLL4 ASF1B PSMB5 TACC3 NDUFB10 PEMT S100P UNC5C STMN1 ACSL5 HES6 EIF4B CFL1 CAPN9 PKM CREB3L4 NAV2 TMEM207 BCAM GDPD3 HSD3B2 XRCC5 FLOT2 GCNT3 CD36 CPE LCT PDHA1 RPL4 SSR4 HMGB2 AGR2 CDC42EP5 LRRC56 MAP1LC3A SLC35F1 RPL31 BAIAP3 STMND1 CTSA H1-10 SNRPE APOC3 PCSK1N CRH HSPA9 SEZ6L2 PCBP2 CENPA POU2F3 AQP11 ANPEP CFAP65 TAMALIN SLC45A2 MYB RAG1 RPS28 NOB1 CTSE ITM2C LTK RPS4X TMSB4X CANX ODC1 STARD10 GPA33 NKD2 FERMT1 VEGFA NDUFC2 GPX2 PHGR1 FFAR3 TRMT9B FTH1 PABPC1 TMPRSS2 RPL23A APRT ETV7 CASP6 PRR15 GUCY2C PFKFB4 KNL1 MLXIPL VNN1 DDX5 GNG2 RIBC2 LCN2 RPL5 HHLA2 PLEKHB1 ANGPT4 ITM2B ATP5PB DGAT1 ITLN1 HINT1 RTN4 ITGB1 PCK1 MYO15B SLC26A2 SRF KRT20 QSOX1 CHRM3 FOXP4 CELF5 C14orf180 ARHGAP11A ADGRG6 EIF4EBP1 BUB1 ESPL1 DEFA3 RPS19 MIS18A B4GALNT4 ATP5ME ERCC6L CELF1 NR4A2 CISD3 URAD RPL24 RPS7 KRT18 SLPI BIRC5 LRRC26 SCG2 PIGR LGR6 RPL23 SUMO2 SRI GLP1R H3-3B MPC2 PABPN1 GSTA1 MXI1 LGALS9B B3GNT7 OLFM4 CTNNB1 POU2AF2 DPP4 TEAD1 NKX2-2 RHOC MORF4L1 PHB2 HPGD MAB21L4 HSPB1 CELA3B MISP NOTCH2 DEFB1 EPHB2 SUCNR1 SDR16C5 TMC4 RRBP1 CYP3A4 CD55 AGPAT2 CACNA1A DHRS9 APEX1 SPINT1 SLC26A3 LEFTY1 ATP5MC3 CSDE1 SDSL NOX1 CCNB2 MRPS35 OASL BNIP3L RPS16 CHD6 SGO1 RAB6B KDELR1 ZWINT HOXB9 CALM2 SPINK4 CEACAM3 NMU DCLK2 DCTPP1 ASS1 SUCLG1 ADH5 CCDC34 RPL38 HMGN2 MS4A8 NRTN EIF3A E2F1 PCSK1 RASEF KCNIP4 CADPS KLHDC7A RPSA COX7A2 KLK15 CARMIL1 YPEL5 DEGS2 ATP5F1B GUCA2A RPS25 IFT172 HES1 TP53INP2 PDIA5 SCRN1 CCNB1 GUCA2B VIL1 FCGBP CCL25 CKB PNPLA2 DCLK1 CAMK2N1 RPL18 ATOH1 KLF5 SLC44A1 CDX2 SOX10 CAMP MYADM ATP13A4 HNRNPM RPL10A DLL1 CENPN CPA6 RTKN2 RNF43 TICRR BRK1 KCNMA1 LINGO1 CDK6 MEIS1 EFNA1 PARM1 DEPDC1 LAMTOR4 RPL39 RTN1 UBE2C PDE2A KANK4 ELOB OBSL1 RPS12 PDIA3 GNAS ALPI XRCC6 PLAUR CD9 SRP9 SLC67A1 SLC25A5 NISCH CCL15 GSTP1 JTB PPDPF IGSF21 RPS23 TUBA1A GLS RPS6 TLCD2 PDZK1 DHFR PTGS1 RPL14 MT1G PDIA6 GAREM1 CCDC28B ADH1C DSTN EMP1 HSPE1 IFI27 AMD1 PDAP1 RPS3A APPL2 ARX UBC MALL SQSTM1 TBCA IDS MT-ND5 CRYBA2 ID1 PPIA GADD45GIP1 CKMT1B B2M PPARG PSTPIP2 MUC1 CLDN23 RPLP2 ADGRF4 CD14 RAB27A ADAM32 HSPA8 FURIN HNRNPK IAPP C8G MTTP GPRC5C ADGRG4 EID1 COX7C MND1 MT1X TFF1 TERT CHGA KLK3 TMSB10 AHCYL2 UQCR10 HSD11B2 WNK2 BCAS1 CDC42 NONO SLC30A10 MGAM LGALS9C MGST1 TXN GNA11 CDHR2 CLDN7 KRT7 AMIGO2 RPL13A SLC25A6 LRRC31 LMNA MUC13 AQP10 REP15 P4HTM HSPD1 UGT2B17 PEX26 NEDD4L ASCL2 MRFAP1 GNAT3 MVP SEC61G EIF4A2 CCNF TIMM13 ACP3 PIEZO2 IGFBP2 ATP5F1D TLR5 SERPINA1 NAP1L1 CFAP144 PBXIP1 LPCAT3 BLM AQP8 COMTD1 PLIN3 PTPRH ARMCX3 DNAJB11 KNG1 FOXM1 NANS C9orf78 GPR160 TK1 BMP3 TRPM5 CLDN8 MAD2L1 LGALS3 PRSS2 CLGN CD63 C19orf33 CDH19 ANKRD36C KIF23 RASD1 ELAPOR1 COL27A1 CYP2W1 FER1L6 SELENBP1 UQCRH TAS1R2 ABHD11 LXN FABP6 MXD1 RPS10 AOC1 CD24 SLCO5A1 RAMP1 MLPH LMNB1 SLC10A2 SELENOT ADGRF1 NUDT1 PPP1R14D IL3RA TGIF1 RPL17 NLRP6 NBEAL1 REXO2 IFI6 SYT13 RPL29 KPNA7 HMOX1 MAOA GMPR RPL36 KIF12 TP53I3 CFDP1 BBLN RPL9 IER2 PRDX3 LARGE2 EMC10 PLCG2 ZG16 NPC1L1 S100A14 PHLDA1 DUOX2 RASD2 ST14 RPL21 GFRA3 CPA2 ADCY5 PPP1CB SYT7 ART3 CES2 RPL18A STAP2 HMGA1 KCNQ4 RFC2 FABP4 MS4A12 C1QTNF12 RPL11 DNPH1 RAB26 DAO TCEAL8 MTCH2 MRPL41 DLGAP5 SAA2 SRSF3 AHCYL1 RPS15 IMPDH2 TJP3 TREH SNRPD2 ACADS ANXA13 ALDH1B1 CA4 ETHE1 PODXL2 GALNT5 SLC12A8 SPATS2L CRYM ARFGEF3 SCNN1A NDUFS5 MARCKSL1 AQP7 SLC9A8 PTTG1 LYZ PELI3 COX6B1 EFCAB5 KLF15 SPINT2 EXO1 RPL22 HNRNPA1 GFRA2 CISD1 GHRL ISG20 ITPR2 PTPRO FAM111B KIFC1 PCNA EGR3 FAHD1 TMEM198 FBP2 IGSF3 C4BPA HIP1R LDHA FEV ATF3 AKAP19 UCP2 CYBRD1 PAQR4 C4orf36 COX6A1 FOXA3 PIK3CG CHAD CHN2 PAX6 FAM174B COX7A2L WNK4 MT1F DDX6 ISG15 NAPRT JPH1 MGST3 SVIP AGMO LRATD1 NFASC FXYD3 HPGDS AZGP1 PLK1 ID4 HLA-C HOXA3 KLF3 ATP5MF JPT1 PDZK1IP1 SYBU ARHGEF38 ASMTL PNISR VSIG2 ARL3 HSD17B2 ALOX5 TUBA1B RPL27 MBNL2 C1QBP ENPP2 GLDN CCDC14 IL17RB OTOP2 LGALS4 MAP2K3 RFX3 ANXA2 CDC25C MUC4 SHH ATP2C2 NDC80 BSG MMEL1 SLC29A4 NBDY COX4I1 RPS26 TPSG1 RPL8 SNORC RPL13 SINHCAF MAT2A TPH1 GAST PRAP1 CPXM2 CES1 CEP15 KLK1 PSRC1 HTR3C LGR4 NPY1R SCG5 NUCLEOLIN CHGB CC2D1A FABP5 MYC UGT2A3 SLC17A4 DHX32 CAPN8 ADIRF SLC28A2 MPST RRM2 EIF3D CREB3L3 TST FAM162A RHOBTB3 RPS27 GPRC5A NLRP1 GINS2 COL20A1 ORC1 ANKRD40CL ESPN HMGB1 IL25 ABCC3 NCAPG LSR NICOL1 KHK CCSER1 DRD3 SCG3 MGLL ESD DDT PPIB GIP CFD SLC44A4 CXCL3 SKA1 GMDS MAP7 CYP3A7 NCAPH TTC7A SELENOP NDUFB7 COX6C GPR119 RGS2 TFF2 SCP2 RPS11 NHP2 SH2D6 EPHB3 CDCA3 RTN3 CBX6 ARHGEF11 PTPRC FYB1 MUC2 VAMP8 CA12 REG3A MATK RPL32 MLLT3 PLCXD2 FEN1 DTYMK ELF3 FFAR4 GCH1 NR4A1 RPS9 CA1 TOP2A NR5A2 KCTD12 ABHD2 ARSL CCNYL1 RPL15 TIMP1 H3C4 SLC6A20 TM4SF20 MYL6B RBP2 ERN2 RPS29 IFNGR2 YBX1 CSF2 MYO1B PKIB LMX1A PLPP2 DNAJC12 SPC25 UFC1 SLC5A11 RPS8 GINS1 PRDX5 TCEA3 GLTPD2 GCG ABCC2 ACOX1 APOA1 OIP5 TBPL1 EPHX2 HOXB8 KCNQ1 SLC23A1 NEK2 DDX21 RPL34 GTSE1 AMN DACT2 CDT1 AK1 MYBL2 H2AJ HLA-B TKT TUBB2A MYO1A VAMP2 RPS17 BMX NTS CFTR MESP1 SGK2 TROAP RHOF NACA LRRC36 MOGAT2 PSCA NBPF14 RAC2 HNRNPA2B1 PTGES3 GLUL ADM2 CDC20 IGSF9 CKAP2L SERF2 C12orf57 PLAC8 MYL12B CDHR1 TFF3 TRIM31 MYPN GLP2R SLC28A1 TRABD2A RPS24 MCM7 TP53INP1 CHP2 ATP5MC1 APOBEC3B PEBP1 BEX2 ATP5MK NPSR1 XBP1 MYG1 CHP1 MXD3 RAD54L S100A16 CYBA ANG SMIM24 PLCB2 ATP6V0B PMEPA1 SLC20A1 CALM1 KLF6 MCRIP2 HSP90AB1 BTG3 RPS15A SLC7A11 CST3 MACROD1 KRT19 C12orf75 PPP1R27 NBPF10 PAM FTL RPL36A UQCRC1 MEP1A EFNA5 CIRBP E2F8 RAB3B ZNF497 HMGN3 COQ8A TRAPPC6A OSBP2 ZKSCAN1 ERLN FFAR1 RASSF6 ANO7 CD320 POC1A NEURL1 FLNB RPL7A A1CF ERI3 GAL E2F7 MKI67 HROB SLIRP REG1A SYTL4 CYP4X1 ACTG1 PRR15L SCT ASPN CDCA5 RETSAT MYH14 TSPAN8 SAPCD2 TRPA1 SNRPN SMAD5 MZT2A CLDN4 SOX9 MRPL12 PRUNE2 EEF2 MT3 OAS1 S100G PLCD3 NUPR1 MECOM SEC61B RPL37 CDA DNAJA1 DDX17 ADAMTS14 SLC2A2 BACE2 PAK3 PTPN18 AURKB SLC5A1 SPC24 TSPAN1 NPDC1 SLC16A3 DDC SMAGP FUOM TAC1 MT-ND6 CACUL1 ZNF814 SOX4 RBP4 CLCA1 ETS2 SLC25A33 TMEM61 BTNL3 NDUFAB1 SNX32 CREB3L1 ASPM GALNT12 PROX1 RECQL4 SH2D7 AREG MMP7 SORD SLC14A2 PHLDA2 DGAT2 CDK18 SLC39A2 ATP6V1G1 ATP2A3 NASP CCNI BLOC1S1 GALE UGP2 WDR6 SAA1 FAM177B LIG1 SH3BGRL3 TMEM74B KCNJ3 CLDN3 THOC3 RPS5 MB ISX GMNN GABARAPL2 RAP1A EIF3L RBM25 PRR22 VAV1 CTRB1 TPM1 MLN SLC51B CPS1 OTOGL VWC2 WFDC2 HMGCS2 OTC ELL2 SMIM14 CYC1 SCN3A
Column: 40168_2023_1520_MOESM2_ESM.xlsx-specific_markers-gene

Paper: PMC10131329
